Paper: PMC12238266
Source: Rummagene, which extracts columns of genes from supplementary tables. Genes are given as human symbols even where the study used another organism, and not in the table's order.

Column: 41538_2025_Article_482.nxml-Table_4-Treatmentsa
Genes (7): BAG6, C6orf47, CLIC1, GPANK1, MSH5, PRB3, TG
